Paper: PMC12755758
Gene lists read by software from the paper's tables and supplementary files (Rummagene). Names were converted to human gene symbols, whatever the organism studied; row order is not kept.

Column: ppat.1013829.s010.docx-0-Gene_Symbol
Genes (18): BTN3A1 IFNG TNF MVD ABCA1 PPP2CA PMVK GGPS1 HMGCR BTN2A1 IL12A MVK IL18 IL1B HMGCS1 FDPS SQLE IDI1
